Gene lists read by software from the paper's tables and supplementary files (Rummagene). Names were converted to human gene symbols, whatever the organism studied; row order is not kept.

Genes (20): BACE1, CPQ, CTSA, CTSB, CTSC, CTSD, CTSF, CTSH, CTSK, CTSL, CTSO, CTSS, CTSV, CTSZ, DPP7, LGMN, PRCP, SPPL2A, SPPL2B, TPP1
Column: main.nxml-Table_1-Gene_name

Genes (17): BACE1, CPQ, CTSB, CTSC, CTSD, CTSF, CTSH, CTSK, CTSL, CTSO, CTSS, CTSV, LGMN, PRCP, SPPL2A, SPPL2B, TPP1
Column: main.nxml-Table_2-Gene_name

Genes (19): BACE1, CPQ, CTSA, CTSB, CTSC, CTSD, CTSF, CTSH, CTSK, CTSL, CTSO, CTSS, CTSV, CTSZ, DPP7, LGMN, PRCP, SPPL2A, TPP1
Column: mmc1.docx-0-Proteases

Paper: PMC12613027
